Paper: PMC10908089
Source: Rummagene, which extracts columns of genes from supplementary tables. Genes are given as human symbols even where the study used another organism, and not in the table's order.

Column: 13018_2024_4637_MOESM1_ESM.docx-1-Symbol
Genes (71): IL4, CCL25, CCL2, IL18, KITLG, TNFRSF9, OSM, CCL7, TNFRSF11B, TNFSF11, IL20RA, IL17A, ARTN, LTA, CXCL10, LIFR, CDCP1, IL6, CCL4, IL2RB, CD5, TNFSF12, S100A12, NRTN, CXCL5, CCL19, NGF, CX3CL1, TGFA, ADA, AXIN1, LIF, CD6, CD274, CXCL6, SLAMF1, IL12B, IL10RA, IL17C, TSLP, CXCL9, CCL8, CXCL11, IL10RB, CD40, NTF3, IL2, IFNG, CCL11, IL5, CXCL1, IL13, CCL20, TNFSF14, CCL28, CCL23, CD244, IL22RA1, CSF1, TNF, FGF19, IL7, MMP10, CCL13, DNER, CST5, TNFSF10, IL10, HGF, SULT1A1, SIRT2
